Paper: PMC11757995
Gene lists read by software from the paper's tables and supplementary files (Rummagene). Names were converted to human gene symbols, whatever the organism studied; row order is not kept.

Column: 41598_2024_81110_MOESM1_ESM.docx-0-Genes
Genes (8): INTS11 HES4 ISG15 DVL1 UBE2J2 AGRN GAPDH SDF4
